Source: Rummagene, which extracts columns of genes from supplementary tables. Genes are given as human symbols even where the study used another organism, and not in the table's order.

Genes (9): C2 C3 C4A C5 C6 CD1A CD1D F2 F3
Column: JEHP-14-495.nxml-Table_1-Unnamed_2

Paper: PMC12822880
